Paper: PMC13661451
Source: Rummagene, which extracts columns of genes from supplementary tables. Genes are given as human symbols even where the study used another organism, and not in the table's order.

Column: DataSheet1.pdf-1-Subje_ct_ID
Genes (14): RPS25, RPS29, RPS17, RPS26, RPS19, RPS16, RPS18, RPS28, RPS20, RPS27, RPS23, RPS21, RPS24, RPS15
